Paper: PMC10761143
Gene lists read by software from the paper's tables and supplementary files (Rummagene). Names were converted to human gene symbols, whatever the organism studied; row order is not kept.

Column: KRNB_21_2286099.nxml--Splicing_Factors
Caption: Serine and arginine-rich (SR) proteinsSRSF1SRSF2SRSF3SRSF4SRSF5SRSF6SRSF7SRSF8SRSF9SRSF10
Genes (10): SRSF1 SRSF10 SRSF2 SRSF3 SRSF4 SRSF5 SRSF6 SRSF7 SRSF8 SRSF9
